Gene lists read by software from the paper's tables and supplementary files (Rummagene). Names were converted to human gene symbols, whatever the organism studied; row order is not kept.

Genes (8): KRAS EPHB1 TERT TP53 SMAD4 TSHR AURKA BRIP1
Column: v1.xml-Table_3-Gene

Paper: PMC13703977
